Paper: PMC10912509
Gene lists read by software from the paper's tables and supplementary files (Rummagene). Names were converted to human gene symbols, whatever the organism studied; row order is not kept.

Column: 41392_2024_1763_MOESM1_ESM.docx-0-Protein_Name
Genes (216): GNG2, ALKBH5, CCDC91, MRPS9, PTPRZ1, LIMCH1, VAMP3, ALDH1A1, NUFIP2, ANXA7, CIB1, ATP2B4, MAG, PRDX6, QNG1, NDUFAF7, RPF2, ZFYVE16, RSL1D1, RPL8, RBMX, APOA4, LACC1, NT5DC1, FUS, RFC4, CDC42, HTATIP2, SARM1, RAB32, SPART, NOP56, CPSF7, FAM177A1, PAFAH1B3, RPL38, SMARCC2, HSPA2, SWAP70, VPS36, MYH14, SIRT2, NUDT16, AKR1A1, RNH1, MTSS1, GSTCD, PHYKPL, CPE, CAST, FXR1, MRPS30, TEX2, XRCC5, CCAR1, PACS2, CARNS1, ADAM10, ADIRF, MYO1D, CPM, SEPTIN4, LAMC1, NSMCE3, CTR9, NINJ2, SF3A3, ATG7, SAE1, ATXN2L, HPX, PCDH17, RPL6, RPL10, PRUNE2, MBP, SRSF9, U2SURP, GPD1, RPS13, FTL, CAPNS1, SMU1, ERMP1, NIPSNAP1, SUSD2, CD9, ITPK1, ECHDC1, HNRNPUL2, ILF3, CPPED1, HSPA9, ITM2C, SNU13, RPL18A, COL4A1, RPL7A, HNRNPAB, PABPN1, SF3B1, CNDP2, S100A1, DNAJC19, GTPBP1, ENPP6, PA2G4, CLDN11, ASS1, RRM1, PPP1R14A, LZTS1, SMARCA4, ANO6, GXYLT1, GLDN, LHPP, CDC5L, ATXN10, PUM1, TCAF1, ASPNAT, PSIP1, ERBIN, GJB1, GPNMB, CTNNBL1, RPS26, SLC7A5, SMCHD1, ANLN, IPO9, RRP9, EPHX2, SRPK1, BCAS1, HEBP2, HS1BP3, PHF5A, EPHA3, ATRX, SYNCRIP, UBR7, DCTPP1, DDX5, THSD7B, RAP1A, TPM3, SYNM, PDK2, RALB, PRMT1, GJC2, GMPR, TIMCC, CAPS, PGGT1B, GNG5, RNF170, RPL32, LAMB2, EFTUD2, IGFBP4, SLC27A1, MTMR10, NAA50, MCCC1, PARP10, FOLR2, RAB4B, LONP1, EFHD1, BCAN, FABP5, ADAR, ERMN, RBM12B, TOMM40, CYP11B2, FAH, CD55, RAB39B, SFPQ, RALY, SARNP, FOLR3, ADD3, ATAD3A, ZNF804A, HAPLN4, LACTB2, FEN1, TIGAR, PSPC1, RPL14, ENDOD1, RBM12, SYT11, ABI2, PMP2, RBM39, MOG, MPP1, PLIN3, PLP1, SLC39A6, PRDX1, RAP2C, FASN, SELENOM, FLNB, HNRNPM, ACTL6A, NAV1, HNRNPDL, COLEC12

Column: 41392_2024_1763_MOESM1_ESM.docx-0-Protein_Name_1
Genes (216): CYBRD1, HNRNPA1, RPS5, SLC3A2, MGLL, HDGFL2, PRPF19, CNDP1, TPPP3, GRIA3, RTCB, SLC44A1, TSR2, PODXL, RPL9, NQO1, HNRNPC, RBBP7, H2BC21, MRPL58, RPS3, STAU1, PPIG, ARHGEF7, RPL5, MRPS35, PPP2R5C, TOMM22, RPS4X, STAT6, JAM3, CLDND1, PAM16, TRAP1, DDX17, FHIT, USP19, MRPL49, FGF1, TNPO3, PANK4, WFS1, SNRNP70, LLGL1, TTYH1, SAFB2, PDLIM2, BOLA3, FAM89B, TXN2, TPP1, LITAF, FLT1, MCAM, HNRNPA3, MGST1, FARSA, RRAS, GLRX, ENPEP, FPR1, LONP2, CTBP1, ITIH5, FARSB, IRS2, RNF2, PIP4K2A, RPL35, TP53BP1, MGRN1, MATR3, PHKG1, RPS16, RBM14, LOC102724594, S100B, CAPG, HNRNPA0, RENBP, UBA52, TMUB1, NUDT21, ETFA, HSPB8, CAND1, USP7, RAP2B, CYP27A1, CMTM5, CTBP2, GEMIN4, CYSTM1, CDK18, TOP1, EGLN1, PIR, TMBIM1, SSRP1, RAN, FNTB, TNR, AFM, XRCC6, DCLK2, C17orf75, FOLH1, ACAD10, FTH1, RPS19, RPL30, LAMA4, RAB3D, AGRN, HNRNPU, S100A13, MYEF2, FBXO2, PLLP, OPLAH, PLCB3, UBA2, SNAP23, SYNGR2, SPARCL1, LTBP4, SLC25A25, CPD, LIG3, RANBP1, KHDRBS1, RPS8, RPL18, BUB3, SUGP2, RPS20, PON1, PAICS, UBE3A, SH3KBP1, WDR82, PSME3, RPS9, LRPPRC, SF3B2, SGTA, BSG, NRBP2, CTSD, LUC7L2, ZNF579, FA2H, ACTG2, TOMM5, MAPK11, NAA10, PTGDS, HNRNPR, RPS15A, OTUD7B, MYH10, RPS24, THOC1, DBN1, MRPS31, ADGRL3, TKT, RPL34, KCNAB2, CBR1, DHX30, HARS2, G3BP2, SMYD3, EPS15, EPHX1, SFXN1, CA2, API5, ABCA2, APOA1, S100A6, CDH6, LIPA, RPL15, MAP7, GSTO1, C1QBP, DDX39B, SUPT16H, TPD52, PADI2, GRPEL1, RPL11, ILF2, MAOB, RPS25, HSPD1, CAB39L, TRNT1, MRPS17, SAP18, DHX15, SNAP47, RBM10, CYB5R2, TIMM44, EWSR1, SORBS1, BOP1, CTSG, EIF2S1, GLTP, APOA2, SMG7, CDC16

Column: 41392_2024_1763_MOESM1_ESM.docx-0-Protein_Name_2
Genes (213): CD59, PKP4, PRMT5, ALAD, ITGA2, SNRPN, GNPNAT1, KRR1, CXCR1, AZU1, HNRNPUL1, AK1, H1-5, CBX5, LAMP2, RHOG, HNRNPH1, HNRNPLL, PGAP1, ACACA, RNMT, ZFYVE19, UGT8, C1orf198, QPRT, MRI1, PRKDC, TCAF2, RPS27L, APOD, HMGCS1, HSPB6, TUBB, C12orf57, DPP6, GRIA2, SUOX, ADSS1, PMPCA, FXR2, PTCD3, RBKS, NAT14, NDRG1, SET, DEFA3, KIAA0930, TMEM97, NDE1, TRMT5, ARMCX1, SSB, ANXA11, RPL31, C2CD2, MAP4, LRP1B, NONO, SMPD1, SF3B3, SHTN1, SRSF1, TARDBP, GAR1, SRRT, CELF1, NCAN, DHX9, FDPS, RPS10, TSLIG3B, PBLD, HRG, HNRNPH2, FBLN5, MRPL21, VANGL2, GNAI2, PTP4A2, S100P, LGALS1, PXK, CAPN2, MTA1, RPAP1, SLC8A1, EIF1AX, MMP8, EIF1AY, PBXIP1, PRKRA, ELMO1, SOD1, OSTF1, TOP2B, PRPF40A, PACSIN3, RPL19, ITPKB, SNRPD3, ERG28, RPL24, NOVA1, TPD52L2, SUMO1, GYG1, NARS2, H2AC21, THSD7A, SYPL1, RPS15, MRPS27, CPSF6, CD82, NID1, ELOVL1, WBP11, U2AF2, CYRIB, NT5C2, TRIM28, HSPA1B, EXD2, DDX41, LCN2, FADS2, SRSF3, ELAVL1, DRG2, SLC39A10, SLC25A11, DSCAML1, DOCK5, MTM1, PTGES3, PLEKHB1, TBL1XR1, S100A16, RPS2, IRAG1, TCERG1, RPS18, SORL1, AMPD3, DDX19A, HERC2, NEBL, FNBP1, SART3, RPL27, LETM1, SRSF7, PPP2R5E, DLGAP4, MYBBP1A, RPL27A, MRPS22, GAN, PPM1G, RPS11, LIG1, DDX3X, PLEKHO2, RASAL3, SNRNP200, PHF6, DDX42, GUCY1A2, MYO1B, S100A12, DHCR7, HNRNPK, SELENBP1, BAG3, PCBP2, CSTB, PFAS, PRKG1, DNAJB4, ITPRID2, EPB41L2, CCAR2, CD109, HNRNPL, CHTOP, HEBP1, SMARCA5, GRIK3, ATP2A2, LARP4B, CNOT7, SLIRP, DDX6, TTR, H1-2, PHKB, BCL2L1, NAT10, SRSF6, HOMER1, SMARCB1, NUDT9, NCOA5, TTC38, REXO2, NENF, INF2, QRICH1, COL4A2, USP10, CSTF2, KIF21B, EIF4A3
